Gene lists read by software from the paper's tables and supplementary files (Rummagene). Names were converted to human gene symbols, whatever the organism studied; row order is not kept.

Genes (11): ABL1 APC NRAS PTEN FBXW7 TP53 EGFR PIK3CA KRAS BRAF SMAD4
Column: pgen.1008076.s007.xlsx-S2_Table-Unnamed_3
Caption: **S2 Table**  Panel sequencing results for 49 PD3D cultures and 29 matched tumor tissues.(XLSX)  Click here for additional data file

Genes (10): BRAF PIK3CA TP53 APC NRAS KRAS EGFR SMAD4 PTEN FBXW7
Column: pgen.1008076.s018.xlsx-S13_Table-Unnamed_5
Caption: **S13 Table**  Panel sequencing results compared to whole exome/genome data from [11].(XLSX)  Click here for additional data file

Genes (191): YTHDC2 GPR174 SRA1 SIGLEC1 TSPAN11 FCRL3 ADAMTSL2 CRYBG3 GPR141 KIR3DL3 SLC41A2 CCSER2 SRSF4 DNAH5 ZNF726 SEC24D NUP210L PALLD RP1L1 LRRK1 IL1RAPL2 HS3ST3A1 TSSK1B KCNK13 WEE1 BRCA2 C9orf153 GRM7 FGA BMP7 ADRB2 JPH2 DGUOK STARD13 VWDE TRIM37 TG WRN PTPRN2 KIAA1671 ADORA2A FAM149A CSMD3 GJB4 KIR2DL1 PPP4R3A ITPR2 NAALADL2 EPHA3 DOP1A NSMCE1 TENM2 MUC2 HEY1 CHST1 FBXW10 TMEM260 SAYSD1 PBLD PCNT FAM221B EVPL DNAH9 LMNB2 PSG11 GRID2 ARHGEF16 FSCN3 LOXL2 ELL FSIP2 UGT2B4 PIK3CA ZNF462 CLCN1 ABCA3 MYH9 KANK4 EXT2 ZNF560 SATB1 ROBO4 CNNM1 HIPK4 ZNF181 NMUR2 FAAP20 KCNA3 MICU1 ACAP3 COMP AUP1 GFI1 KCNE1 POLM PCDHA3 SDK2 LMAN1L FBXW10B CTNNB1 TFAP4 CYP4Z1 ZNF728 MX1 PTTG2 FKBP15 NALCN FLNC ARNT2 CHRM4 MAN2A2 PTH2R PIGB RHBDD1 NETO2 KRT34 PCDH17 VCF2 HS3ST3B1 KANSL1L ZNF492 ABCA2 PAPLN WDR90 ITGAX NDUFAF6 JADE2 SCRT2 CLEC10A PDZD2 HSPA14 PCDHGA5 WDR20 PLXNC1 OBSCN SH3RF3 MYH1 KCNE5 ABCB6 COL12A1 NRROS IGFBP3 CPQ OR10K1 MYH10 SPMIP5 ZNF212 MUC4 ZSCAN4 ZNF208 ATP7B EPHA1 BCL9L SARDH IGSF3 NEFH KRAS NAV2 MYL2 ZNF586 ZNF530 MRAS BLTP1 ZFPM2 USP38 TBX18 ARID1A FOXC2 TCHH OR4Q3 MECOM THBS1 PSD GRID1 ZZZ3 TRIM51 RNF175 SRCAP MUC21 HAS1 MAP3K9 EPX BNC1 TP53 EPS15L1 PRXL2A POLRMT UBA5 LAMA4 EPRS1 PCDHA7
Column: pgen.1008076.s013.xlsx-S8_Table-Unnamed_7
Caption: **S8 Table**  Somatic mutations in patient CC0514 tumor tissues and in vitro cultures.(XLSX)  Click here for additional data file

Paper: PMC6457557
